Gene lists read by software from the paper's tables and supplementary files (Rummagene). Names were converted to human gene symbols, whatever the organism studied; row order is not kept.

Genes (5): EMX1 EPHB3 POU5F1 PPP1R12C VEGFA
Column: 41421_2022_384_MOESM1_ESM.docx-0-Unnamed_0
Caption: EGFP and mCherry were selected by FACS, and analyzed by genomic PCR (Supplementary Fig. **S1a**)  Supplementary information

Paper: PMC8942999
